Gene lists read by software from the paper's tables and supplementary files (Rummagene). Names were converted to human gene symbols, whatever the organism studied; row order is not kept.

Genes (7): ATF6, EIF2AK3, ERN1, HSPA5, IL10, IL17A, TRAF2
Column: mmc1.docx-1-Gene1

Paper: PMC11000119
